Paper: PMC5156883
Source: Rummagene, which extracts columns of genes from supplementary tables. Genes are given as human symbols even where the study used another organism, and not in the table's order.

Column: fmicb-07-01961.nxml--Gene
Caption: The analysis results showed that **2**  Proteins identified following LC-MS/MS of MPP different from healthy and disease control fractionsSERPINA3KNTC1MAP3K19PRDM15ZNF804BROCK1PLCE1RAD54BRBBP6CCDC174CCDC88BMTUS2EXOC8GEMIN5APOC1ANXA6BRF1BAZ1ACFLARATP12AARPP21SUN1YY1ZNF850ATXN7L3SDK2USP17L10
Genes (27): ANXA6 APOC1 ARPP21 ATP12A ATXN7L3 BAZ1A BRF1 CCDC174 CCDC88B CFLAR EXOC8 GEMIN5 KNTC1 MAP3K19 MTUS2 PLCE1 PRDM15 RAD54B RBBP6 ROCK1 SDK2 SERPINA3 SUN1 USP17L10 YY1 ZNF804B ZNF850

Column: Table3.DOCX-0-Gene
Caption: or <0.5-fold and the HC group and IDC group, respectively (Supplementary Tables 2 and **3**)  Click here for additional data file
Genes (76): ACSF3 ANXA6 APOA1 APOB APOC1 ARHGEF28 ARPP21 ATP12A ATXN7L3 BAZ1A BRF1 BTBD7 CCDC174 CCDC88B CDK20 CEP162 CFLAR CLIP4 COL23A1 COL6A5 DOCK3 DOCK7 EIF4G1 EVC EXOC8 FAT3 FBN2 GBP5 GEMIN5 GMPR2 IRAG1 KIF21B KLHL13 KNTC1 LHX3 MAP3K19 MBNL1 MTA2 MTUS2 PEX11B PLCD4 PLCE1 PLCL2 PLD6 PPP1R37 PRDM15 RAD54B RAF1 RASGRP1 RBBP6 ROCK1 SARM1 SDK2 SEMA3D SERPINA3 SMARCC2 SPATA13 SUN1 SUOX SZT2 TANGO6 TBC1D5 TMEM132C TMEM255A TRIM24 TRMU TRPM6 UMOD USP17L10 VAV2 YY1 ZNF136 ZNF337 ZNF638 ZNF804B ZNF850

Column: Table2.DOCX-0-Gene
Caption: The analysis results showed that **2**  Click here for additional data file
Genes (277): ACADM ACIN1 ADAM18 ADAMTS9 ADAMTSL1 ADCY1 ADGRL2 AFM AHCYL2 AHSG AIFM3 ALB ALPK1 AMER3 AMT ANKZF1 ANXA6 APC APC2 APOC1 ARHGAP19 ARID1A ARMCX5 ARPP21 ATP12A ATP13A1 ATP13A5 ATXN7L3 AXIN2 BAZ1A BAZ1B BDH1 BIRC2 BRF1 C10orf88 C9 CACNA1D CCDC141 CCDC174 CCDC181 CCDC88B CCDC89 CCNY CDC23 CDC40 CENPF CFAP65 CFLAR CHD3 CLEC14A CLTC COL17A1 COL5A1 CORO2B CSMD2 CTNNB1 CTSA DDX19A DEPTOR DMD DNAAF19 DNAH11 DNAH7 DNAH8 DNAJC1 DNAJC2 DYSF ECPAS ECT2L EDEM2 EDRF1 EEA1 EGFL6 EID3 EIF5 EPHA7 ETNK1 EXOC4 EXOC8 FAAP100 FBXL7 FERMT3 FLNB FOXRED2 FRMPD2 FYTTD1 GALNT7 GEMIN5 GFRA1 GRIK3 GRIN2A GSDMC GSN GTPBP4 GUCY2F H1-7 HOGA1 HOXD10 HP HPR HPS5 HTT ICE1 IGSF3 INTS1 IP6K2 IPO7 IQGAP1 ITCH ITIH2 JAG2 KIF1C KLHL15 KNTC1 L3MBTL1 LAMB4 LDHD LEPR LMLN LMTK2 LONRF1 LRP1 LRP1B LRP4 LTN1 LY75 MACC1 MAP3K19 MELK MGAM MIS18BP1 MLF1 MOV10L1 MRPS2 MTUS2 MUC16 MUC19 MUC2 MYBPC1 MYH14 MYH9 MYO16 MYO3A MYO5B MYOM1 N4BP3 NDST3 NES NET1 NFIC NKRF NKX3-2 NLRP12 NOP9 NOTCH1 NPHP3 NRG2 NSD3 NSUN2 NUP205 OGFR OTOG OTOL1 OXR1 PACS1 PALD1 PARD3B PARG PCF11 PCLO PCSK9 PHLDB3 PIK3R6 PIN4 PIWIL4 PKM PLA2G4C PLAA PLCB4 PLCE1 PLEK PLK2 PLXNA1 POLE POLR1D POTEE PPP1R16A PPP2R5D PPP6C PRDM15 PRDM9 PRKCQ PRODH PTPRN RABEP2 RAD54B RALGAPA2 RASA3 RAVER1 RBBP6 RBM12 RELN RGMA RHBDF2 RLF ROCK1 SAA1 SCYL1 SDAD1 SDK2 SERPINA3 SF3A1 SKIL SLC22A3 SLFN12 SLIT2 SNX4 SPTBN4 SSRP1 ST14 STARD9 STRN3 STXBP5 SUN1 SYNGAP1 SYNPO2 SYT7 SYTL2 SYTL4 TAS1R1 TBC1D24 TBC1D4 TDRD5 TF THRA THSD1 TICRR TLL2 TMEM185B TMEM74 TMF1 TMPRSS4 TNRC6B TNXB TOP2B TPTE TRIP6 TRPV1 TSHZ2 TSPOAP1 TTN TTR UBAP2 UBR2 UCKL1 UGGT2 USP17L10 USP24 USP32 USP6NL VDAC1 VRK2 WDR81 YY1 ZBED3 ZC3H13 ZNF142 ZNF19 ZNF286A ZNF425 ZNF569 ZNF587B ZNF674 ZNF689 ZNF716 ZNF804B ZNF850
